Source: Rummagene, which extracts columns of genes from supplementary tables. Genes are given as human symbols even where the study used another organism, and not in the table's order.

Genes (5): RGS4 CDK2 IDH2 SMUG1 FXYD5
Column: 13073_2020_718_MOESM5_ESM.xlsx-Table_S6A-Unnamed_1
Caption: to the tumor, suggesting the variant has an important function in that tissue (Fig. **5**)  Table S6. A. Prognostic germline variants previously found to be associated with a trait related to the tissue from which the tumor was derived (Fig. 5g). B. Prognostic germline variants found to be associated with other traits in the literature outside of the tissue from which the tumor was derived. (XLSX 11 kb)

Genes (13): ATP11A IL33R VPS4A IRS4 KDELR3 MSH6 OTOP2 SCNN1G PALB2 GLS2 GABRG2 RGS4 RCL1
Column: 13073_2020_718_MOESM5_ESM.xlsx-Table_S6B-Unnamed_1

Genes (43): LRRC7 UPF2 DLK1 KIF16B C12orf43 SCNN1G TDRD1 EPB41 PREP BPIFB4 RPS6 KIF13A ADTRP SLC29A2 NACC2 R3HDM1 CRISPLD1 LSS PPHLN1 MAMLD1 WDR26 GABRG2 VWA2 UBR2 CARMIL3 FRG1 ANKRD36C TSPAN9 CDK14 DLEC1 WDR36 ANKRD40 PPIP5K2 ZDHHC7 PPT1 GRB2 SLC15A4 ZNF479 SLC39A6 CRLF3 OR1L6 NCOR2 RBMS1
Column: 13073_2020_718_MOESM2_ESM.xlsx-Table_S2A-Unnamed_6; 13073_2020_718_MOESM2_ESM.xlsx-Table_S2A-Unnamed_7
Caption: The 191 prognostic germline variants from the six analyses are described in Additional file **2**  Table S2. A. 70 Prognostic Germline Variants Identified in Analyis 1. B. Five Prognostic Germline Variants Identified in Analysis 2. C. 103 Prognostic Germline Variants Identified in Analysis 3. D. 9 Prognostic Germline Variants Identified in Analysis 4. E. 1 Prognostic Germline Variants Identified in Analysis 5. F. 3 Prognostic Germline Variants Identified in Analyis 6. (XLSX 48 kb)

Genes (63): KCNQ3 C12orf43 SBSN SMC2 PGM1 SLC15A4 NAT9 ADCK1 ZNF479 NOL10 PROSER1 ITGA2 NTM KCNH4 KANK3 DSG1 IL31RA ATP11A ANKRD40 POLQ ARID5B NOL8 MESD MS4A12 ZNF253 TOR1A SMUG1 OTOP2 C15orf61 LGR4 RCL1 KIFBP MYO1E R3HDM1 MCPH1 CCZ1 CRB2 PTX4 RAB31 TUBA1A CIDEA IDH2 PPHLN1 TMCC2 NR1D2 FXYD5 FGL1 RGS4 PEX11A LCOR GBP6 EOGT ITPK1 DIXDC1 HBP1 OR2T34 SENP2 LZTS3 SLC18B1 ATXN10 SULT6B1 DNAH14 STK38
Column: 13073_2020_718_MOESM2_ESM.xlsx-Table_S2C-Unnamed_7; 13073_2020_718_MOESM2_ESM.xlsx-Table_S2C-Unnamed_8

Genes (9): EIF2AK4 SAG OR10X1 ECD EPHA10 A2ML1 MYOF MAP2K3 CRYBG1
Column: 13073_2020_718_MOESM2_ESM.xlsx-Table_S2D-Unnamed_6; 13073_2020_718_MOESM2_ESM.xlsx-Table_S2D-Unnamed_7

Genes (155): KIF16B ADCK1 LZTS3 PGM1 DNAH14 EXOC7 BIRC5 OR2T34 PTPRB IL33R PREP OR1L6 MEMO1 WDR36 BET1L ARID5B TUBA1A RPS6 NTM ECD MS4A12 LGR4 HBP1 SULT6B1 MAP2K3 SENP2 SAG TTC28 RGS4 IDH2 LRRC7 ATP11A EPHA10 NOL10 KCNH4 ATXN10 GLS2 FBXO11 DLK1 ZNF253 CPEB2 FXYD5 STK38 SLC15A4 PDZD2 PRUNE2 PROSER1 CRISPLD1 MSH6 R3HDM1 IRS4 PSMF1 PTX4 PPHLN1 SLC29A2 IGSF22 KHDC1 BORCS5 NR1D2 ITGA2 MYOF POLQ LSS MESD COG8 NACC2 ZDHHC7 TPO CRLF3 SLC25A38 CYP4A22 FRG1 PALB2 ADAD2 KIFBP C15orf61 GRB2 SPPL2A EPB41 VPS4A PMEL CIDEA PEX11A SMC2 LXN ARHGEF10 FGL1 ADTRP IL31RA VWA2 CCZ1 CARMIL3 TUBA1C KCNQ3 SLC18B1 PPT1 EOGT TDRD1 MTHFD1 SPRYD4 KCTD1 DSG1 GFM1 KIF13A LCOR NOL8 ZNF479 BPIFB4 NCOR2 OTOP2 MAMLD1 CRYBG1 C12orf43 DIXDC1 WDR26 SMUG1 TOR1A NAT9 TMCC2 MCPH1 SCNN1G SLC39A6 FDXACB1 CDK14 CRB2 WLS KRT84 KDELR3 RCL1 ANKRD40 GBP6 WDR82 TSPAN9 A2ML1 CDK2 IL18R1 SBSN ITPK1 KANK3 CFAP299 GABRG2 FCRL6 TMEM74B DLEC1 EIF2AK4 RBMS1 ANKRD36C PPIP5K2 UBR2 DPY30 MYO1E RAB31 OR10X1 UPF2 ITSN1
Column: 13073_2020_718_MOESM4_ESM.xlsx-Table_S5-Table_S5_Literature_review_results_for_the_genes_that_the_prognostic_germline_variants_were_found_in_or_near_Figures_6A-C; 13073_2020_718_MOESM4_ESM.xlsx-Table_S5-Unnamed_1
Caption: functionally implicated in nine of the 12 hallmarks of cancer (Fig. 5a, Additional file **4**)  Table S5. Literature review results for the genes that the prognostic germline variants were found in or near (Fig. 6a–c). (XLSX 26 kb)

Paper: PMC7027124
